Paper: PMC12370701
Gene lists read by software from the paper's tables and supplementary files (Rummagene). Names were converted to human gene symbols, whatever the organism studied; row order is not kept.

Column: DataSheet1.docx-7-Gene
Genes (15): ARPC1B CARMIL2 CEBPE CORO1A DOCK2 DOCK8 MSN NCKAP1L PSTPIP1 RAC2 RASGRP1 STK4 WAS WDR1 WIPF1
